Paper: PMC12607883
Gene lists read by software from the paper's tables and supplementary files (Rummagene). Names were converted to human gene symbols, whatever the organism studied; row order is not kept.

Column: mbio.02585-24.nxml-TABLE_1-Gene
Genes (20): CFAP77 CYB561A3 HACE1 HNRNPA2B1 HNRNPUL2 LIN9 OR2T6 PTCD1 RGS7BP SEC61A1 SH3D19 SLC35E1 SLF1 SWSAP1 TBC1D22A TMEM43 TRUB2 USO1 VSIG8 ZNF598

Column: mbio.02585-24.nxml-TABLE_1-Screen_name
Genes (15): CYB561A3 HACE1 HNRNPA2B1 HNRNPUL2 LIN9 OR2T6 PTCD1 SEC61A1 SH3D19 SLC35E1 SLF1 TMEM43 TRUB2 USO1 ZNF598

Column: mbio.02585-24.nxml-TABLE_2-Gene
Genes (21): AGAP1 ARAP3 COMMD2 COMMD5 COMMD8 CYB561A3 EXOC7 GBF1 GNL3 HGS HIPK2 PHETA1 PITPNB PODXL RAB11A RAB41 SEC61A1 SEL1L SLC35E1 SNX4 TMED9

Column: mbio.02585-24-s0007.pdf-0-gene
Genes (52): AGAP1 ARAP3 ASAP2 BCAM CASC3 CD48 CGN COMMD5 CPSF6 CRISPLD1 CSN2 CYB561A3 DEFB113 DSG2 DVL1 EPPK1 FBF1 GBF1 GJD2 HACE1 HNRNPA2B1 HNRNPUL2 IL12A KHDRBS2 KRTAP12-3 LIN9 OR13J1 OR2T6 OR8K5 PHACTR1 PODXL PRC1 PSD PSMD13 PTCD1 RAPH1 SEC61A1 SEL1L SFPQ SH3D19 SLF1 SNRPA1 SPRY2 TESK1 TMEM43 TNFSF9 TRUB2 USO1 VTCN1 ZBTB3 ZNF396 ZNF598

Column: mbio.02585-24-s0007.pdf-1-gene
Genes (44): AQP2 AXIN2 CARD16 CNOT10 COMMD2 COMMD8 COTL1 DCTN4 DNAJC12 DPPA4 DYRK4 EMX1 EXOC7 FRMD3 GIMAP6 GTF3C5 H1-4 HGS KDM6A LYPD2 OPA3 OTOA PBRM1 PITPNB POP5 PRDM5 PRELID1 PSG1 PSMD5 PTPN20 RAB41 SLC2A7 SNTG2 SPOP STAG2 STK16 TPRKB TTYH2 UAP1 UBL3 UMOD ZFP64 ZNF415 ZNF565

Column: mbio.02585-24-s0007.pdf-2-gene
Genes (56): ADAMTSL5 AKR7A3 ARHGAP29 ARV1 ATP6V1F CADM2 CDH11 CHCHD7 COL17A1 CRTAP DUSP15 EI24 ELAVL2 FAM171B FGF4 G0S2 GDPD5 H4C13 ITGAL IZUMO4 JPH1 KIAA1143 KRTAP23-1 LRTM1 MFAP4 MT1X NELFE OR4X2 OR51Q1 OR8H3 PCDHGB3 PFDN4 PVALB RAB11A RPH3AL SAXO6 SELENOS SLC39A9 SNRPD2 SNX4 SPATA7 SPRY3 ST18 STARD3NL STIP1 TAS2R10 TCF21 TLR2 TMED9 TTC29 TVP23B ULBP3 VHLL XG ZNF208 ZNF286A
